Gene lists read by software from the paper's tables and supplementary files (Rummagene). Names were converted to human gene symbols, whatever the organism studied; row order is not kept.

Genes (5): BCL2, BIRC5, CCND2, CDK1, FSCN1
Column: 41598_2017_Article_3217.nxml--Unnamed_0; 41598_2017_Article_3217.nxml--Protein
Caption: × 105 cells/well in 6-well plates. The cells were transfected with miR-negative control (miR-neg), miR-14**3**  List of primary antibodies used for western blotsJAM-AFSCN1BCL2BIRC5CDK1CCND2Beta-Actin

Paper: PMC5465080
